Paper: PMC11737861
Source: Rummagene, which extracts columns of genes from supplementary tables. Genes are given as human symbols even where the study used another organism, and not in the table's order.

Column: pgen.1011540.s002.docx-0-Gene
Genes (84): IL7R PPP2R1A SMO IDH1 ACVR1 CARD11 CDKN2A CASP8 FBXW7 RAD50 NF1 CTNNB1 EGFR MAX KIT DICER1 FGFR2 GATA2 DNMT1 PTPN11 STK11 RAD51C CTLA4 PMS2 MTOR PIK3R2 RET TGFBR1 CTCF CDH1 CDKN1B CDK4 RUNX1 ATM TP53 SMAD4 PIK3CA MET CHEK2 TGFBR2 ERBB2 RRAS2 RHOA PIK3CD MYD88 NRAS IDH2 SDHAF2 DNMT3A SMARCA4 KDR FGFR1 GNAS BRAF GNAQ MAP2K1 SDHA PTEN VHL BRCA2 RAF1 SETD2 HRAS ETV6 RAC1 NFE2L2 CREBBP ALK SMAD3 SMARCB1 NOTCH1 KRAS RB1 FGFR4 TP63 APC RIT1 MAP2K2 AKT1 KMT2D FGFR3 FOXP1 HNF1A STAT3

Column: pgen.1011540.s002.docx-1-Gene
Genes (154): RPS6KA4 CTCF CBL GTF2I KDR CDH1 TCF3 TBX3 GATA3 SDHA CUL3 PIK3CA NOTCH2 MST1 ELOC PIK3R2 ERBB4 MTOR GATA2 KDM6A KRAS FGFR3 TGFBR1 BRD4 PTPN11 RBM10 KNSTRN AKT1 PTPRT SOCS1 EP300 MED12 EIF1AX CRLF2 EGFR PAX5 ERRFI1 GNAS PIM1 HRAS BCL10 TGFBR2 IKZF1 H3-3A STAG2 TP53 POLE SMO ALK AR MAP3K1 FOXL2 ASXL2 PPP2R1A BCL2 EPHA7 PPP6C FGFR1 U2AF1 ARAF RIT1 AKT3 XPO1 JAK1 HNF1A NOTCH1 MYOD1 BRAF ESR1 RARA KEAP1 SPRED1 KLF4 FH FGFR2 CREBBP SOX17 GNA11 SMAD3 FAT1 STAT3 TNFRSF14 BCL2L11 CTLA4 PIK3R1 INPPL1 H3C2 IDH2 ARID2 RUNX1 VHL ACVR1 BCOR CDK4 ERBB3 TP63 SMAD2 SUZ12 SMARCB1 RAC1 CYSLTR2 KMT2C ATM ERBB2 AXL KMT2D CTNNB1 MAP2K1 APC CDKN2A RAF1 STK11 NFE2L2 KIT ARID1A SMARCD1 GLI1 DNMT3B DICER1 NRAS MAPK1 RNF43 BRCA2 FGFR4 RET CIC MYD88 ETV6 SDHAF2 EZH2 SOS1 RAD50 SMAD4 MYCN CARD11 PMS2 CDK12 SMARCA4 CHEK2 SETD2 MAP2K2 ARID1B NF1 RB1 FUBP1 DNMT3A SESN2 CDKN1B PTEN IL7R FOXP1 SPOP CASP8 ANKRD11

Column: pgen.1011540.s004.xlsx-Training_dataset_13_881-gene
Genes (66): PMS2 SMO GATA2 IDH1 GNAS FGFR4 KDR NF1 TP53 SETD2 CDKN2A NOTCH1 CDK4 RET VHL FGFR2 DNMT1 DNMT3A ETV6 SDHAF2 MAP2K1 RAF1 ATM PIK3CD CARD11 PIK3R2 PIK3CA RRAS2 MAP2K2 FGFR3 NFE2L2 TGFBR2 TGFBR1 BRAF MET FOXP1 RAD51C CTNNB1 CDH1 KRAS CTLA4 PPP2R1A HRAS RAC1 RIT1 IDH2 RHOA ACVR1 SMAD3 STK11 SMAD4 PTPN11 MTOR FGFR1 DICER1 PTEN HNF1A CREBBP ERBB2 ALK RUNX1 KIT SMARCB1 KMT2D NRAS GNAQ

Column: pgen.1011540.s004.xlsx-Test_dataset-gene
Genes (54): ALK TGFBR1 MET NF1 TGFBR2 CTLA4 PIK3R2 STK11 PPP2R1A PTEN RAC1 CARD11 MAP2K1 NOTCH1 IDH2 RAD51C KRAS GATA2 HNF1A DNMT3A KMT2D MTOR SETD2 CDH1 SMAD3 SMAD4 PIK3CA KIT GNAS TP53 ETV6 RAF1 FGFR3 CDK4 CREBBP NFE2L2 RET VHL MAP2K2 ATM CDKN2A PTPN11 DNMT1 RIT1 RRAS2 FGFR1 FGFR2 SMO BRAF PMS2 SMARCB1 CTNNB1 DICER1 FOXP1
